Paper: PMC9547917
Gene lists read by software from the paper's tables and supplementary files (Rummagene). Names were converted to human gene symbols, whatever the organism studied; row order is not kept.

Column: 41467_2022_33493_MOESM3_ESM.xlsx-Figure-S4-Graph_data_for_figure_S4
Genes (98): SCD, IL1A, MT-CO2, CXCR2, CXCL16, TIMP2, CCR1, NFKB2, TLR4, TNFRSF21, COL3A1, VSIG4, COL1A1, DUSP1, SLC27A1, MAP2K3, SIKE1, TLR2, CXCL11, MMP9, ICAM1, CD68, CSF1, IRF5, IRF4, DUSP9, C5AR1, NLRP3, ACACA, TNFAIP2, TRAF6, NFKB1, TLR9, FAS, CD36, ACSL4, ATF3, CCN2, COL6A2, PLA2G7, MMP2, DGAT2, FABP1, C1QC, CCL5, FABP7, IL18, JUN, IL10, SMAD1, TANK, STAT6, TNFRSF1A, CCL8, TRAF3, NFKBIA, FABP2, C1QB, VCAM1, CX3CR1, PLOD2, HDAC8, TRAF1, DUSP14, CCL2, FOS, ACSL1, ARG1, CCL7, FASN, MRC1, HDAC3, CCL4, ABCG1, BCL3, CXCL2, PDGFRA, HDAC1, IL4, CXCL3, IL17A, DGAT1, UCP2, ACSL3, IL6, CXCL10, COL5A2, CYP7A1, RETNLB, PTK2, NLRP4, TNFAIP3, CXCL9, CCL3, TGFBR1, VEGFA, MMP13, HADH

Column: 41467_2022_33493_MOESM3_ESM.xlsx-Figure-S7-Graph_data_for_figure_S7
Genes (99): DUSP9, TRAF6, ATF3, ACSL3, DUSP1, IRF4, JUN, CD68, SLC27A1, SCD, ACSL4, TLR9, BCL3, TANK, RETNLB, DGAT2, CCL7, COL5A2, CX3CR1, FABP1, CXCL16, PDGFRA, CCN2, CXCL11, TLR2, ABCG1, ACSL1, C5AR1, FABP2, MRC1, IL6, CYP7A1, SIKE1, TNFAIP3, NLRP4, CCL2, TIMP2, MT-CO2, IL18, MMP13, IL4, FABP7, HDAC1, IL10, PTK2, IL17A, PLOD2, ACACA, ICAM1, VEGFA, STAT6, MAP2K3, C1QB, CXCL3, TNFRSF21, TRAF1, COL1A1, FASN, TNFRSF1A, DUSP14, CSF1, MMP2, VSIG4, ARG1, CCL5, COL6A2, DGAT1, CXCL9, HADH, HDAC8, VCAM1, CXCR2, MAP2K1, CCL8, COL3A1, CCR1, NLRP3, TLR4, FOS, HDAC3, CCL4, CXCL2, SMAD1, NFKBIA, IRF5, CD36, FAS, TRAF3, IL1A, C1QC, UCP2, TGFBR1, CXCL10, PLA2G7, CCL3, NFKB1, TNFAIP2, NFKB2, MMP9

Column: 41467_2022_33493_MOESM3_ESM.xlsx-Figure-S9-Graph_data_for_figure_S9; 41467_2022_33493_MOESM3_ESM.xlsx-Figure-S13-Graph_data_for_figure_S13; 41467_2022_33493_MOESM3_ESM.xlsx-Figure-S19-Graph_data_for_figure_S19
Genes (29): CCN2, IL6, ACOX1, MRC1, CXCL3, CCL5, CXCL2, COL1A1, FASN, UCP2, CXCR2, SCD, ABCG1, COL3A1, CCL4, ACACA, CCL2, IL10, CXCL9, CX3CR1, CXCL10, SLC27A1, FABP1, CD36, ACSL1, CYP7A1, IL18, DGAT2, HMGCR

Column: 41467_2022_33493_MOESM3_ESM.xlsx-Figure-S9-Unnamed_7
Genes (26): CXCL9, IL18, IL6, CCL4, HMGCR, IL10, CYP7A1, CXCL3, CXCL10, CX3CR1, SLC27A1, CD36, MRC1, FABP1, ACSL1, ACOX1, UCP2, DGAT2, CXCR2, SCD, ACACA, FASN, CXCL2, CCL5, CCL2, ABCG1

Column: 41467_2022_33493_MOESM3_ESM.xlsx-Figure-S11-Graph_data_for_figure_S11
Genes (101): ACSL3, TANK, CCL7, DUSP1, TLR2, SCD, MT-CO2, TNFRSF21, IL6, TNFRSF1A, IL18, CCL8, NFKBIA, PDGFRA, MMP13, FOS, IL1A, C5AR1, IRF4, ACSL4, HDAC8, IRF5, NFKB2, CXCL11, ACSL1, PTK2, CXCL9, CXCR2, CD36, TNFAIP3, CYP7A1, NLRP4, ACOX1, CXCL2, UCP2, CX3CR1, CSF1, IL17A, FABP1, CCN2, FABP2, SLC27A1, TNFAIP2, VCAM1, SIKE1, CCL5, JUN, C1QB, SMAD1, BCL3, HDAC1, PLA2G7, DUSP9, TRAF3, CCL4, TLR9, FABP7, STAT6, DGAT1, ATF3, CXCL16, DUSP14, COL1A1, CCR1, ACACA, NFKB1, DGAT2, COL5A2, TRAF1, CXCL3, HADH, TGFBR1, HDAC3, TRAF6, MAP2K1, PLOD2, MAP2K3, CCL2, COL3A1, MRC1, C1QC, ARG1, ICAM1, RETNLB, VEGFA, CD68, CXCL10, TIMP2, IL10, FAS, FASN, ABCG1, IL4, TLR4, HMGCR, MMP9, NLRP3, CCL3, MMP2, COL6A2, VSIG4

Column: 41467_2022_33493_MOESM3_ESM.xlsx-Figure-S23-Graph_data_for_figure_S23
Genes (13): CXCL10, CX3CR1, CXCR2, CCL4, CXCL2, IL10, IL6, MRC1, CXCL9, CCL2, CCL5, CXCL3, IL18

Column: 41467_2022_33493_MOESM3_ESM.xlsx-Figure-S23-Unnamed_8
Genes (13): ABCG1, FABP1, ACSL1, HMGCR, SLC27A1, CD36, UCP2, FASN, SCD, ACOX1, DGAT2, ACACA, CYP7A1
